Paper: PMC11449638
Gene lists read by software from the paper's tables and supplementary files (Rummagene). Names were converted to human gene symbols, whatever the organism studied; row order is not kept.

Column: v1.xml-Table_2-Gene
Genes (8): CCL2, IL6, P2RY12, CX3CR1, IGF1, IL10, SELPLG, BDNF
